Paper: PMC8244649
Gene lists read by software from the paper's tables and supplementary files (Rummagene). Names were converted to human gene symbols, whatever the organism studied; row order is not kept.

Column: fcab009.nxml--Gene_name
Caption: Primary antibodies (**Table 2**)  List of antibodies usedCD63ALIXCD9CD81Calnexinβ-Actin
Genes (30): A2M, AIF1, APOE, BIN1, C1QA, C1QB, C1QC, C3, CD33, CSF1R, CX3CR1, FTL, GAPDH, GAS6, GPR34, GUSB, HEXB, HPRT1, ITGAM, ITM2B, MERTK, OLFML3, P2RY12, PROS1, RGS1, SALL1, SLCO2B1, SPI1, TGFBR1, TMEM119
